Paper: PMC5410061 (part 3 of 13)
Gene lists read by software from the paper's tables and supplementary files (Rummagene). Names were converted to human gene symbols, whatever the organism studied; row order is not kept.

Column: 12864_2017_3719_MOESM8_ESM.xlsx-LD_peak_related_genes-Unnamed_9
Caption: peaks representing approximately 5,500 ~ 6,000 expressed genes among the three breeds (Additional file **8**)  data 6. m6A peaks and related genes in among three breeds. (XLSX 2851 kb)
Genes (1002): PLIN4 SCAMP3 C2orf42 TXNDC15 NCK2 SPAG7 CHD7 UPF2 CHD8 ECI1 ADI1 CLTC RBM38 DDRGK1 DNAJC21 LENG1 DOHH BICRA FOS DVL1 RTP3 WEE1 GPAT4 MPHOSPH8 JUNB YWHAG AEBP2 GPANK1 ENG HNRNPH2 LAMC1 SNTA1 DPT MGAT1 EHD2 EXOSC4 RAB1B DDI2 BORCS6 RBM8A KAT8 TNRC6C SLC43A2 ABCD1 DAG1 ZNF516 CCDC124 GPRC5C AEN TSLIG3C RALBP1 KLHL21 NPR2 ZBTB10 SNAPIN TXLNB KLHL28 ANKRD13C NFKBIB ZBTB47 IRF2BPL CST3 ESRRA LRRC47 NAA15 UBE2QL1 ATXN7 YWHAH ATXN7L3B CCDC8 SNRNP70 TMA7 GON7 BRIX1 SOD2 LATS1 FGL2 MINDY1 GALNT15 SELENOM C1orf74 RAB21 MAPK14 FAM50A PDP1 MLXIP HOMER2 QRICH1 MORF4L1 APBA3 KLF13 RARRES2 PPP1R12B DUSP29 FAM167B CACNA1S DACT1 POFUT4 FKBP4 TMEM204 NFIL3 RPN1 ATP6V0C ZBED5 BHLHE40 C8orf82 ZNF239 LTBR TRIP12 TPM1 CNRIP1 ZBTB16 ADORA2B SMARCD3 BBLN STRIP2 PIGY SNX27 SLC44A1 DPCD OTUD5 HSPA2 RCN1 VKORC1L1 PTGES3 USP38 SENP8 EIF4EBP2 YKT6 LMOD2 URI1 MLEC TNIP1 RAP2A DNAJC14 CPD TINAGL1 NSD3 PPM1J ABHD17A SLC10A3 PPP2R5B PABPN1 PEBP4 SLC35F5 LAS1L RNASEH2C TUBB4B RNF7 AHCYL2 DCUN1D3 MRPL36 PDCL3 TBCD DIAPH1 SPAG9 EMC9 FSCN2 CDK9 ARPP19 BRMS1L C22orf39 PRDX5 RTL6 NTN4 SCD ARPC3 DEPTOR SRSF9 MTFMT BAHD1 KLHDC2 FEM1A TRIM72 SPRY1 SPRY2 LIG3 TPST2 H2AX TEX2 PRMT1 GCLM BOLA1 CEBPG AK1 CALHM2 SH2B1 COL6A2 PGAM1 MTF1 ZRANB1 MRPL40 TNIP2 PRSS23 RPP25L ANKRD39 THRA ARGLU1 ZSWIM8 TBC1D4 DMPK RAB18 PCOLCE2 ADPRHL1 C1QA MYLIP TMED5 CACNG1 RABAC1 EIF4E PCED1A RBBP7 PPP6R2 SYNPO2L PI4KB EHBP1L1 NDUFS3 TNNC2 ZNF22 ARAF SLC29A2 RNASE4 SRP68 ZBTB18 NR2F2 FAM174A TRMT2A SPR KCNJ11 CTXN3 PLPP1 POLE3 HSP90B1 NDUFC1 MIB2 CCN2 UCP3 MAP4 ST3GAL2 ATXN1 NR3C1 MAPKAPK2 POLG PURA IL18BP C19orf53 WSB1 PRKACA RXRG NOP53 MCCC1 SSR1 SLC38A3 ZFYVE1 ACBD6 ATOH8 ZFAND2B IRF2BP1 FXR2 KLF5 TST PDCD5 PPP4R3A RBBP6 TSG101 WDR45 ZCCHC9 ZNF628 MIB1 FAM43A PCCB SWSAP1 CCDC71 TGFB2 HSPH1 LUC7L SFSWAP HEXIM1 ANGPTL4 CCDC6 PXDC1 KCNJ8 TCEAL1 UBE2Q1 DDT SRPK3 TIMM8A TSC22D2 ZC3H14 WSB2 C14orf119 TBCB DYNLL2 FBXL4 ZNF839 CPEB3 PFDN4 STRBP ZHX2 FBN1 EP300 NOSIP HIPK1 KIAA0513 SNRNP35 TRAM1 NOM1 RILPL1 LHFPL6 NUDC TRMT112 GSK3B ANGPTL1 SDHB CCNYL1 ACSL1 FOXO3 SYPL2 GFOD1 DGCR8 KCNN3 FUNDC1 CLPX MAFF RBM42 PER1 PTPN1 ATG4D BTG2 PHOSPHO1 SCAND1 AKT2 SH2B2 BACE1 E2F6 TCEAL2 SLC12A2 PRDX4 CAMK2D SMTNL2 DUSP7 PSMG1 FH CTSC SERTAD2 SNAP29 PPP1R26 OGDH ZNF646 TPM3 RRAGD INSYN1 TERF2IP JMJD4 KCTD12 NUP62 TNPO3 LENG8 G0S2 NAA38 AUP1 CAVIN3 DCAF7 NUS1 SRSF11 EGLN2 RRBP1 PFN1 MACROH2A1 INO80C LZTS2 SCN4B RAB9A PITX3 TFPI2 MRPS26 TUFM CCNL1 LAMB2 RNF19B LRIG1 CCDC86 KIF3C PPP1CA EMILIN1 CDK12 ARL6IP4 HYAL2 DENND4B DENND2A DET1 MCRIP2 CASZ1 ZNF524 CCDC80 SCN4A CDC42EP1 SLC25A20 FBXO9 NFKBIA APLP2 ZNF316 UBE2H RARA POPDC2 RBM45 MAP3K10 CREG1 GRN ADO APBB1 MTMR14 CREBZF C11orf68 ANKRD9 GPS2 IGFBP7 SRRM2 ANKHD1 RTN3 MAX STX16 CLIC4 DESI2 HMGN2 DARS1 SMPDL3B AIMP2 PCBP4 SLAIN2 FASTK HNRNPU SH3D19 ZBTB7B WDR24 USP2 COPS9 PRXL2B EIF2B2 ILK SMAD7 GASK1B HR AMIGO1 SIX4 CITED2 TOR1AIP1 HSPBAP1 FAM32A FAM78A CIB1 TMEM59 NOLC1 RITA1 VASH2 CD151 UQCC4 PTPN21 HCFC1 PRELP NR1H2 GORASP2 POLR3D NPEPL1 CAT GOLGA4 MAP1LC3B C1orf35 CHD4 POLR2C BMPR2 FDX2 AKT1S1 PSME3 CXXC5 DNAAF2 PRKAG3 NARF CHST15 B3GAT3 WIPI2 POP7 PNMT SIX1 MRPL9 PPP1CC ZNF75D CCN1 HSF2BP ALKBH7 UBA1 UQCRQ MCFD2 NXT1 ZFP36L1 KLHL30 EMC4 SGCA KLF6 EPM2A FOXO4 EMC10 FITM1 SGMS2 CDC37 THUMPD1 MAZ PHPT1 CD14 GAMT EMC8 TMEM115 SPCS2 PLXNB1 AIFM1 NUDCD3 NME3 CDKN2D TPRG1L CUL4A NAA50 STARD7 NAMPT KIFAP3 SAE1 PIGQ UBTD1 RING1 CPOX SGPP1 PSMD7 SERP1 ZNF174 TADA2B PERM1 TIPARP NUFIP2 RHBDL1 PARP1 PPP1R3G EGR1 CDC37L1 ADAMTS1 SNX21 BRD10 GYS1 SUDS3 STARD10 SFT2D3 SMARCB1 CLU CAPN15 RSPRY1 RUSC2 NR2F6 NSMCE3 APBB3 THOP1 NDUFS6 REX1BD EFHD2 JMJD6 HMGN4 VEGFA APP CAPNS1 FOXN3 LIPE ZNF503 BIN1 CCDC102A MKRN1 TRIM44 RAD23B CHST7 PPP1R14B SAV1 SIAH2 CD9 PPM1B NTF4 NANOS1 MAGEH1 DLG5 LRCH4 PPP1R14C MPC2 MRPL12 MSL1 ARMCX6 PET100 CACNG6 EMC6 BRD3 MGAT2 TNFRSF12A FKRP RPL31 LRRC24 PTRH2 SUMO3 GLRX5 C1orf50 NELFB HSPB7 NDUFA8 JOSD1 DEAF1 SLC35A4 SUPT5H IKBIP S100A16 H1-10 COQ8A ACADS SAP30L MMP14 TNKS2 MBP PPTC7 MTA2 LMAN2 MBNL2 MYOG PAPOLA TBC1D10B FSD2 MAP2K7 KIFBP PAIP1 NRIP1 MCL1 LTA4H HOXC6 SNRK SRF AGAP3 PSMD2 SCAMP2 SPTSSA ANKRD40 KLF4 TSN JPH1 GADD45GIP1 HIVEP2 WDR26 AAR2 RAB10 SRRT AVPI1 DHX32 ENHO IKBKG PEDS1 TIMM13 GPC3 CLIC5 BRD2 SAP18 ADCK2 ZNF830 MYOC PENK MRPS24 LMNA FKBP9 RNASEH2A COA3 PTEN PPP1R3F BRD4 FBXW4 CLDN5 C9orf40 PLPP7 BCKDHB DUSP10 HSD17B8 SPCS1 UAP1 SMPD1 BYSL DUSP16 NUCB1 PALS1 UNC45B CFD AKIRIN2 MDH2 WAC ARK2N PUM1 TESK1 ACTR2 RSRC2 BCAS2 MARVELD1 CMAS CAVIN4 ACTN4 PARP3 ARIH2 ATG3 RPS6KB1 GGNBP2 MIEN1 NPEPPS SMIM12 DUSP28 ANO5 ECSIT DDX51 PODXL DHX34 APOE MRFAP1 ERI3 COL6A1 RHOG KY PFKFB3 TPM4 SCN1B AHNAK MAN1C1 DEPP1 NMT1 FAM53B LONRF3 GATAD2A CDC42EP4 PHF23 ECHS1 MAP3K11 STK25 KDM5C ELOB ZNF696 CLTB PPP1R15A ZNF428 CLEC3B HOXA5 MRPS25 ILRUN CARNMT1 RASA1 COX17 ZFP36L2 MAP3K14 HNRNPUL1 KLHL33 CTSA TENT5C ARPC5L UBALD1 TRIM8 NOTO ADRA2C PTOV1 SART1 SCO2 FRZB SART3 GYPC ZBTB48 ARMCX3 TMUB1 BRMS1 ZNHIT2 FBXO32 MUS81 CALU P2RY1 THAP11 MACROD1 RNF11 IGFBP6 PELO NUDT4 UPRT MRPL3 RAPSN KIAA1143 DR1 FKBP8 RAVER1 IGFBP4 SMAD6 HNRNPAB TMUB2 STIM1 CD63 TSHZ2 CDKN2C GARRE1 GSK3A CDC42EP2 TMEM259 PALMD PNO1 MYLK2 PPP1R3D SOCS7 CSNK1A1 TMCC1 KIAA2013 ZNHIT6 RRAS SHISA2 CZIB SLC9D1 CEACAM16 UBE2K CLDN12 SOD3 ATP5F1D NDUFB8 MSL2 ZNF672 FAM47E-STBD1 TTC9 CHMP4B PALLD CD93 MAPK8IP3 IER2 OAZ2 HMOX2 APOA1 CRKL SSU72 UBALD2 ANKRD49 H1-3 PGRMC2 PPAN DYNLRB1 TLE4 PRPF38B MYO18B GADD45G MAF1 TNRC18 SERTAD3 HOXA6 RNF128 PROB1 GET3 MBTPS1 BPNT2 HDGF MRPS34 EIF1AX ZNF768 AMOT ZNF609 THY1 OGA ETF1 KLF9 TUT7 CD164 TFPT GRB2 WNK2 ZNF697 MAGEF1 ELL2 PPP2R5A FEM1B PI16 CSNK1G2 IMP3 PPP1R9B SLMAP ARF6 HBEGF PSMD6 CRLS1 RILP MEMO1 ARPC5 TRIR LACTB TIMM29 MTDH RHOB AIP NUDCD2 TGFBRAP1 PLEKHF1 PPP1R16A LAMTOR2 PAGR1 DCUN1D5 ANXA2R ZNF608 CEBPD GLUD1 FBXO31 SLC44A2 TASOR ACSM5 VPS72 ITM2B RPL36A RPP38 IRS1 FOXO1 MRPL17 USP21 SF3A3 THAP7 SOX11 OSR2 FKBP2 UQCC3 SAFB2 FN3K MIF SYAP1 SF1 SHOC2 NOL3 ATP5MC3 LMTK2 CACTIN VIM EDF1 C5orf24 PVR RAB35 ACKR3 DNAJB2 MMP2 METAP2 BCAT2 ZBTB7A CNOT11 MYO18A VPS37B RANGRF WNK1 ANGPTL2 LRRC8A TGFBR2 CST6 TSC22D1 RAB24 COA4 COG1 ZBTB11 TMEM243 NRDC KERA MAP2K2 LEMD2 PLA2G12A SUN2 BAG5 TSR3 CA3 TRAPPC12 MED7 SMG5 CLEC14A CAMLG SLC41A1 REPIN1 KCNB1 HSPB3 LRRC20 DNAJB1 ARAP3 DEK SERTAD1 GNAS BAG1 CDK2AP2 PTPA BAG3 FAM8A1 ARL1 AKIRIN1 DTNBP1 SH3BP5 KAT6B MID1IP1 ATP1B4 TMEM47 SND1 GPRC5B NDUFAF1 MYC SMIM15 KLF15 RANBP1 COX6A2 CCDC85B UTP3

Column: 12864_2017_3719_MOESM8_ESM.xlsx-LD_peak_related_genes-Unnamed_10
Caption: peaks representing approximately 5,500 ~ 6,000 expressed genes among the three breeds (Additional file **8**)  data 6. m6A peaks and related genes in among three breeds. (XLSX 2851 kb)
Genes (2105): EXOC7 CLUH BCL2L13 KMT5A PC STC2 REXO4 THAP12 WDR26 TAB1 RCC1L YJU2B ZHX2 RALBP1 QRICH1 CCDC9B IL17RC POPDC2 ITGA5 TOR1B TBC1D10B KCNH2 BMP4 BRMS1 ACIN1 PLK2 RCSD1 LIN54 PREP ARID1B CDCA4 ABLIM1 NR1H3 BTNL9 MCAT LARP4B KLF3 SYNC TRADD FRAS1 PLPBP PXDC1 SRF HR PRRX2 CZIB C12orf43 POLR1D MMACHC CDS2 TMX4 COX19 ZIC1 PROSER2 BMP1 SSR2 FAM43B TIMM8A TENT5B SLC39A13 CHKB ETS1 FBXO32 AGAP3 ADCY2 MAMDC4 PDIK1L PDIA4 KDM1A ASRGL1 WDR45 CNNM4 PCGF2 GHR MRPS2 TTL ZNF174 BRWD3 BHLHE41 MAML1 TEAD3 SH3BP5L PPM1G TMA16 PTPRM SLC25A30 ZHX1 RNF146 PPP2R1B FBLN5 CACFD1 NSD2 CIAO3 RABGEF1 PODXL2 PITPNM1 FGF13 MRPS11 SGK1 SLC22A5 P2RY1 IL17RA IKBKG RHOBTB2 CEBPD FUNDC2 UBALD2 AP1G1 STX6 TUSC2 CDIPT USP12 FN3K PPM1F RGS3 SPRY1 COMMD9 DHX34 TESK1 RBFA PLAT NENF VEGFA ISLR ERBB2 KDM3B TMEM141 GMPR CSGALNACT2 PPP1R15A CTXN3 YIPF3 KCTD2 NNAT NEU3 RAPGEF1 SNRK ACTMAP SNRNP70 FBXL20 ZNF362 HK2 DUSP23 E4F1 JOSD2 ACTR5 PAN3 TRIB1 TPRG1L TGFBRAP1 OGDH PTCD3 B4GALT1 RGS2 LSG1 POLR1E SEMA3G GPR153 POLR2C BUD13 RILPL1 CWC22 ARHGAP35 GASK1A NIBAN2 SYDE1 TMEM120B MEN1 TARBP2 VHL NTF4 OLFM1 FTSJ3 CDK13 ADPRS DPM3 RAB32 ERP29 MAP2K4 CTDSP2 ZGPAT RAB3GAP1 JMJD6 LRRC30 DECR2 ZNF213 NPR1 CCSER2 NSMCE3 GAS7 SAC3D1 ZNF276 PEX14 TRIM66 CHRNB1 ECHDC3 RNF4 MESD A4GALT MAU2 TRRAP CHST10 RANBP3 TENT5C RNF217 TTC9 PIGQ MIDN ADD1 ZNF503 TAL1 WDFY1 SLC25A28 LEMD2 PRUNE1 EXOSC2 ANGPT2 SOCS3 ITPK1 PCED1A MBD3 FAM50A CDKN2D PPP1R12C FDX2 COL6A2 CCNJ ANAPC7 BYSL CALML6 NAT10 GBA1 AHDC1 SIN3A HSPA2 STX5 CTU1 ROGDI KLHL22 TCF15 NFKBIL1 PTGFRN TRAPPC12 ALS2CL MED7 CDK9 RCL1 AFG3L2 H2AX ZDHHC12 TM9SF4 CTCF TPRA1 PTX3 MAP2K6 WIZ PPP1R3G ZNF71 BAHD1 LACTB PI4KA NIPBL BTBD2 RNF19A TSLIG3A AZI2 DTNBP1 EN1 GRB10 LRP12 TOR1AIP2 TTC31 TTC19 ARHGAP1 HSF1 CYB5R3 SHC1 TBC1D16 IGFBP5 BRD2 MAP1B SIAH2 CKAP4 PAGR1 MRPS27 ZSWIM6 FAM20B LRCH3 MLXIP POGZ TIMM29 MGAT1 ZNF70 SCAND1 ITPKC ATPAF2 CAVIN3 MFAP3 EMILIN3 SLC49A3 CLP1 TMEM42 KIRREL1 BOLA1 PEAR1 ZNF438 TRAF2 KDM2A IMP3 VCAM1 BTBD7 MICOS13 STARD3 FNDC1 NEURL2 BSDC1 OAF PITPNM2 LRRC20 MRPL44 PRSS23 ZNF398 HEXIM1 ZC3H4 C1orf74 ESS2 PPP1R3D SYT12 RGMA PSMG4 LMAN2L LETM1 TGIF1 RUNX1T1 ERLIN1 BCL7C HDIP1 LIPE ERF MKNK1 DNAJA4 PSME3 CLINT1 DLGAP4 AQP3 FITM2 ABHD17A HOXD9 POLR3K ZBTB18 PPP1R10 CNOT11 CDC42EP1 SIX1 CHD7 PRPF18 FOXK1 SMPD4 DUSP10 ABL2 PPP2R1A RRS1 MOCS1 CMTM6 HOXC6 PKN2 TRABD LDLRAD4 RBM4B FBXO31 FGL2 TSC22D2 WNK1 ANKRD28 TELO2 STK11 NHSL1 USP2 DAB2IP ATG14 UNC45A KCNA7 LMTK2 SLC38A12 ELP6 CNPPD1 AKTIP EIF4G1 ZFP28 POFUT4 WRNIP1 SH2B1 ANKRD49 ISG15 GJA5 TMEM177 TSPYL1 KDM8 COLGALT1 KLHL29 DGKZ TMEM200B NUDT2 GLB1L PROCR MAK16 SLC25A44 ROBO4 EVI5L EPC1 PHF2 GOSR1 BNIP1 ZNF777 CAMSAP1 ZNF740 PRR14 ZFP36L1 RTF2 SMAD2 PAF1 YIF1B ADAMTS5 AXIN1 NXN TMEM8B KLF6 GUCD1 ACAD9 RIC8A DCUN1D3 UBE2J2 N4BP1 AMBRA1 C19orf53 JUNB CCNL1 UQCC3 SPOPL RRAS PLEKHO1 EXOSC6 GLYR1 THSD1 P3H3 DDOST NDUFS6 TMED9 PPP1R16A UROD MAGEH1 RIPK1 CHST12 DDX20 KCNJ8 ETV3 TEX2 TMED4 DUS1L KMT2A FZD4 PRXL2B MIF CBX4 SH3BP2 UPRT FBXO28 PSMD13 GRAMD1A MYCT1 ITGB1BP2 CBFA2T2 ZBED5 LUC7L SCAF8 SPRY2 MXRA8 VPS26C RELB INKA2 MLH1 CCNK GPS2 MRPS33 MAPRE3 CD151 NEDD4L N4BP3 EPDR1 STX17 BCKDK TFIP11 TOR1A UBD TMEM115 SETD5 ARHGDIB PLOD1 ZBTB47 GOLPH3L BICRA INIP HES1 PFKFB4 SLC22A23 XK MRPL36 PTOV1 KCNE3 ADGRA2 CARHSP1 CNP RAB8A GADD45B CHST14 SLC25A38 NFIB BRD4 ATG2A ARPC5L C2CD2 RAB29 ZNF148 ZRSR2 RASSF10 GAS2L1 DAGLA PNMT CREB3L2 OXSM SLC16A3 C1orf50 FEN1 GAB1 MIER2 RAB11FIP2 CCDC85B RTL6 SERTAD1 SELENOO SERTAD2 C8orf82 POP7 PAFAH1B2 NPEPL1 WDR47 CTNND1 KAT7 GADD45G CD44 DEF8 RASA3 KLF5 SIX2 STK35 COA4 MRPS24 PARS2 TANC2 GPATCH4 ZNF496 NECAP2 MPV17L2 CAMSAP2 BLOC1S5 PEG3 GEMIN7 SEMA6A HTRA1 NAA10 ANKIB1 NR1H2 MED13L DGCR8 ENHO SLCO5A1 TFEB BTBD9 AEN TBX15 BLOC1S4 ZNF692 FAM107A ZFTA MYH9 FAT1 APOE TBL1Y TOR4A ZNF274 TAPT1 NSUN2 DUSP28 TMEM214 MEOX2 VGLL3 MAGI1 RREB1 TAGLN BCL3 C1QTNF2 FOLR1 MEX3D IKZF5 ICAM1 DUSP29 PDE7B RORA PDP1 PDE7A OTUD4 ERG CANT1 DDX54 ZRANB1 CAPN15 ST6GALNAC2 MRFAP1 KCTD6 NFIL3 ACTR8 PDE4A IKBKB LRRC8B ZNHIT2 HOXA6 MCRIP2 NAXD KCNJ2 COQ8A CST6 EBP ATXN7 TMEM129 GFOD1 RPRD2 RGL2 TRMT2A CFAP410 SUPT7L DIPK1B ATP8B2 TSPAN14 CHCHD5 RILP SART1 SLC39A14 LYN MGMT MRPL17 PHLDA3 CCAR2 ADGRD1 DYRK1B NR2F6 SATB1 CLEC3B UBALD1 PITX3 SPRING1 UCP3 TXN2 KCNT1 INSYN1 SDF2 MORC2 SSU72 TRPC4AP COG4 GLG1 PPM1L TOE1 NT5M CTBP2 KNOP1 EBF3 PQBP1 ECHDC2 GALNT1 COG8 IER3 GAPVD1 CD2BP2 LDB1 MXRA5 RASAL2 GNB1L SLC35A4 DUSP7 SETMAR TBC1D5 HIVEP2 TTI1 ZNF205 PIAS4 IL6ST UBQLN4 TBX2 ANAPC15 CNN1 TBC1D25 GRPEL1 CCDC6 CPXM1 TSHZ2 CPTP CYB5D2 IRF1 PSKH1 TMEM167B RARA CEBPG DOK1 NHERF1 UBP1 MFSD11 ACVR1 COA3 H1-10 LENG1 FAM43A DDI2 CTNNA1 DHRS3 PLEKHF1 GPAT4 SBK1 GPC1 ZDHHC7 SFT2D3 IP6K1 SLC35E2B DEPP1 FAM131A B3GALT6 LMO2 KDM4B TLN1 TRAPPC2L CARNS1 DNAJC18 ULK2 CUTC AEBP1 RNF157 RND3 TMEM204 TSTD2 PLEKHJ1 PRCC ZNF839 UQCC1 MED9 TM2D2 KHSRP SCARA5 DFFA KCNQ5 NOSIP LMF1 AP4B1 SYBU VPS11 MRPL54 TPPP3 PODXL SFRP2 PCBD1 ALDH16A1 CORO2B TMEM80 NCOA5 CCM2 TATDN3 PHLPP1 KLHL30 SLC9A7 CDH11 RPS6KB2 MRPL16 TXNRD1 GALNT11 RHOT2 LRCH4 CIZ1 MAFK SLC5A6 GPANK1 CHD2 FOXRED2 PRRC2C ZER1 DIPK2B EHD2 CD93 POLE3 CYB561D1 TSR3 FHIP2B ANKRD27 SAP30L SPP1 SLC29A2 EDC3 SETD7 ADAMTS15 POLR2M NOB1 RAP2C CLMP ADPRHL1 SAR1A PGAP6 CBFA2T3 YAP1 TMEM43 SH3GLB2 TNIP1 WNT9A NOL3 YWHAG RHOB ENG TMEM132A TMEM140 FKBP5 THOP1 VGLL4 ATXN7L3B CAMKK1 IFNGR1 F3 HTATSF1 NUP62 GGTA1 FBXW4 METRNL DERL1 TUFM SUSD6 DNAJC3 SNTA1 BACH1 TBC1D20 CCDC69 ELOA PRELP ICAM2 NRIP1 RNASE4 CDAN1 ASB8 KDM7A USP10 PER1 CHTOP ATP6V0E1 INTS11 EMC8 ANKRD39 CDNF DVL1 CPD GRK3 ASB2 GTF3C1 ZEB2 IAH1 YAE1 DLG5 RFFL DDX49 ADGRA3 ABCF1 GNA11 LHFPL2 CITED2 JOSD1 DEAF1 IQSEC1 URGCP GNL2 ANGPTL4 NELFB PURA RSF1 EHBP1L1 SIX4 VAMP8 ADGRL2 SNAP47 YWHAH ASB13 SH2B3 C14orf119 NUP98 SEMA3C DNASE1L1 ATG4A MAN2A2 CDC42EP2 KLHL12 MEDAG SELENOM HEY1 PTRH2 TXLNB DHX8 COL5A1 GFOD2 ZNF250 TRIM41 SPPL2B SEMA3B CTR9 ADO NEO1 ANTKMT TENT4B PRKRIP1 CREBBP TGM2 ARFIP2 SPOP SGMS1 TTC33 BNIP3 CNKSR1 PICK1 RALB ZFTRAF1 TACC2 OLFML1 SERPINE1 GATAD2A PCNX1 ZNF511 LRP3 OTULIN MPI PRP4K PTGER4 B3GAT3 CCNT1 SCN4A ARL4A ELAC1 CHRDL1 DUSP4 GORASP2 TERF2 EZR CEP19 MARVELD1 TP53RK ABHD1 KCTD12 STAU1 ADM TIMM13 SRSF4 CD83 SMG7 NCLN RAB22A AVEN KLHL26 SENP6 TRIM47 PCBP4 RRP7A IVD UBE2Z MAP4K4 C1QTNF5 PSEN2 SYMPK POLR3E SLC31A2 ADCY1 TMUB1 VPS37B MAGIX WDR33 ZNHIT3 FOXO1 AGAP1 CDC42BPB CIC NOLC1 MRTO4 TTLL1 ZBTB11 OLFML2A GRHPR PRMT2IP SIGMAR1 SP2 RNF121 THTPA PELI2 RAB20 PPP4R3A EI24 ZNF628 RAB11FIP3 ACVR2A TACO1 PROB1 SOCS6 FEM1B TEN1 JAM3 YIPF5 CCNY CLN8 SLC25A25 TOR1AIP1 ZFAND2B POLR1G ZNF691 CC2D1A EGFL7 ACADS VPS37C EIF3A RAMAC INPPL1 PAFAH2 PEMT SNRNP35 FAM3A TOPORS EMILIN1 VWA1 CCSAP WDR4 MAPK8IP3 NAT9 ITGA6 BAZ1B GABARAPL1 ZBTB43 PEX11A AARS2 BHLHE40 PYM1 IFNAR2 TEAD4 URM1 NXT1 MSANTD4 TIA1 LYVE1 EGFLAM SEMA4D SYNPO2L CUL4A SEMA6C TNFAIP1 MRPL14 ZNF335 E2F4 KLHL25 AGPAT2 METAP1 POFUT1 WDR55 IGHMBP2 MRPL32 GID8 CYBRD1 ARHGAP25 CTF1 CSRP1 LARP1 MON1A GADD45GIP1 ZNF703 ATP6V1F WHAMM PROSER1 TRIM65 ZCCHC14 RCN1 RFX7 STK25 C1orf174 PEAK1 NTHL1 DDR1 TRIM8 DPP8 ZDHHC5 E2F6 MED28 LMF2 ARHGEF3 STIM1 C22orf39 ADAM10 ANKS3 DTX2 NDUFAF3 HSPBAP1 ATP9A ENTREP1 MRPS34 CCDC149 BTBD3 C1QC IL13RA1 TCEAL1 SLC16A5 GIMAP1 PMF1 TPP1 ENPP1 ERCC4 LNX2 MIB2 MTMR3 ARAP3 PABPN1 GEMIN6 EDF1 PTH1R SCARF1 MIER3 TOMM40 USP4 AP5Z1 RAB35 DDX56 CDC42BPA PACS1 UBE2QL1 PPP1R8 MAST2 SLC7A2 RBM38 NFYC RUSC2 ELOF1 PCYT1A LRRC32 EXOSC4 DEDD MAPK12 TMEM259 TXNDC15 SASH1 RPL13 PLCD4 C5orf24 RNF26 CTIF SNAPIN TREX2 SLC25A19 TNS2 PLCG1 MIF4GD SLC66A1 PLXND1 CUL1 GLI4 DGCR2 GCHFR RRAD PELO TBL2 GIMAP4 SMIM15 POMGNT1 JAG1 MKKS LIFR TMEM175 KTI12 NME2 USP24 MPZL1 MEF2A S100B ULK1 VASH2 MMP11 MEGF8 PABIR1 GPER1 CRKL LRRC14 CDK12 THRB PHETA1 ERMARD ABL1 IGDCC4 PMEPA1 MUSK RNF6 SLC25A37 AUP1 ABRAXAS1 ZNF275 GSE1 SLC29A1 SAFB2 GRWD1 LHPP UBE2G2 ATN1 MRM3 NKAIN1 TAF8 GDPGP1 NUDT14 PDZD8 MAVS OTUD7B SMTNL2 MAMSTR UQCC4 TXNL4A SOD3 NSFL1C FKBP8 GDF9 PPP1R9B ACVR2B LMO4 SDF4 GBP1 EIF4EBP1 NUBP2 EMC6 CYB5B CLK3 SLC25A43 ARF6 ADPGK IL1R1 KLF7 NKAPD1 MLX SCO1 CRAMP1 RAPGEF2 JAGN1 TIAM2 SYNJ1 MED27 FEM1A BPNT2 GRK2 POLR1B BET1L LZTR1 FURIN CALR TLNRD1 ACSS1 FAM167B MXD4 MGAT2 ZNF408 AGTR1 RALY CREB3 ARRDC2 GNA13 ZNF641 KLHDC4 SORBS3 ACTR2 RXRB DOCK9 TRAF6 PUS1 PYCR1 DCAF10 EGR1 CSK RPP25L HYCC2 HADHA TBC1D1 KDM5C OTUD5 EXOC4 PRPF31 HARS2 TRIM27 INTS3 WASHC1 ZNF7 HARS1 ZNF576 ZNF768 TBC1D17 KLHL21 SBF1 ADI1 GBF1 ARID5A TINAGL1 MAP3K14 MON1B GPX7 GAREM2 TBX3 ANKRD40 TNXB SWSAP1 CCDC88C CHMP4B PGF DNMT3A ERN1 KSR1 WDR97 GATD1 CFD NEK9 DVL3 C1QA CH25H TRAK1 FOXN3 PDE4B NAXE CLDN5 VPS51 PAQR6 NSD1 SLU7 MLLT1 FBXW2 HAUS5 CA14 IRF2BP1 BRAT1 CNPY3 RAB9A ELF1 ZNF281 AFF4 PTPRCAP SAP30BP HPS6 AP5B1 SUPT4H1 HMGN4 HCFC1 MTSS2 ABHD12 MLH3 PTMA RTF1 NARS2 CILP CREB1 GLIS2 RBM22 IGSF3 TEX264 TADA2B STARD10 FOXK2 ICOSLG HEXIM2 AP5S1 PHKG2 ECE1 RNF144B BORCS6 ISCA1 SLC35E1 FAM180A ICMT C7orf25 RRP15 GCC1 RGL1 ZNF410 MYBBP1A NOL6 GGA3 CHKA HSPB3 AKT2 RPS6KB1 ARHGAP21 MTSS1 STX16 NARF CCNQ CIRSR DLL4 CALHM2 LARP4 ING2 ZBTB17 ZNF445 RAB8B MKRN1 ELMO2 SLC25A34 CHMP6 POLH SYNE2 LRP6 SRP68 KLHL15 RALGDS VPS9D1 ADRB2 CDC42EP4 RNF145 CIB2 EIF6 NEU1 HOXD4 ARID5B THY1 SOX11 ASXL1 NOCT FBXO21 NDUFA10 KAT6B ZEB1 UBTD1 PLEKHO2 RING1 OGFRL1 AIDA HS6ST1 RRBP1 VIT AFDN VPS13D ARHGAP6 HMOX2 SIRT3 DESI2 ELOVL1 CELF1 OGFOD1 TRIR NUDT1 TMEM51 THBS1 EXT2 SUPT5H MRPL38 ARHGAP31 CCN1 DNM2 LRRC47 PRPF38B KCNJ11 TAPBPL RPS6KA2 HRH1 ZBTB2 GSTZ1 RLF NUAK1 MECP2 WDR82 B4GALT7 FRMD4B CHLSN ZNF652 NOTO VCPIP1 TIMM44 RETREG2 CLK2 PENK ENDOG PARP6 PACSIN2 CACNA1S ABHD2 MTMR1 FIZ1 MUL1 SP1 CCND3 ADCY3 TNFRSF1A TSPAN17 HOXD8 IL4R ZBTB7A ORAI1 PUF60 RAB11B MRPL28 TNFSF10 MYLIP HEXD ZBTB41 PSMD4 RABIF AMIGO1 TMEM186 ZDHHC18 RBM15B STARD7 PIGU TAF5L EXTL3 VAPB DDX31 KBTBD4 LSM7 ZDHHC3 ZNF366 B4GALT5 BRF2 PLCB3 CCDC51 LRRC41 SMAD1 GNA12 EHD4 DELE1 OTUB1 LRRC42 RASIP1 POLR1A C19orf47 DESI1 MED18 MRPS26 PPARD ST3GAL1 LIMK1 PALS1 DBNL PPAN ZNF787 EHD1 KCTD10 ZNF76 HNRNPH2 PAG1 CNOT9 LAMTOR2 FZD7 ARX ZSWIM8 ATE1 DAZAP1 YJU2 TECPR2 IL10RA PNPLA2 COG1 SLC8A3 SLC25A20 TM7SF2 NET1 DIAPH1 FKRP KAT6A SCARA3 TBC1D13 RPL36A RGS1 RCC1 DRAP1 HOMER2 NOTCH4 RUNDC1 NANOS1 PAPOLB GPRC5C MOCS3 H1-3 EMC10 ZBTB9 UROS TRAK2 RPS19BP1 TMUB2 TSHZ1 USF1 RANGAP1 POLR3A ATG13 FAF1 UVRAG HOXB3 ALDH5A1 GRPEL2 TRIM26 RABL6 RETREG3 EXT1 ZBTB48 C1R CIPC KIAA0513 FYN ZNF282 CCN2 MTHFR SLC43A2 HMCN2 QPCTL FAM78A FDPS GDE1 IKZF2 SH3GL1 MMP19 SEC22C MRTFA SOBP MICU1 SLC10A3 AIMP2 COX6A2 POLR1C SLC41A3 YPEL3 MEF2C PHACTR2 ZNF428 RAB24 CLDN12 NDUFV3 CACNB1 CNOT8 ADIPOR2 CRELD1 DYRK2 GET4 PCSK7 BCAR1 BAP1 CD99L2 IRS1 EEF2K SCAP SZRD1 GAB2 SERPINH1 B3GNT3 ST3GAL2 IFT54 KMT2D SETX SUMO3 C11orf68 C5AR1 TAF11 ADNP SDHAF1 RHOU PINX1 NHERF2 ACP2 NIBAN1 STRIP2 PYGO1 DENND2B KLHL33 MRPL46 ADRA2C SH3BP5 MARCKS MTMR10 SIN3B IER2 LLPH RRP8 KAT5 RCN3 WDTC1 APOA1 PRKDC TRIM3 GDI2 CHD9 TAX1BP3 EWSR1 AMOTL1 BSCL2 TRIM21 UBTD2 FBXW7 DAAM2 CYBC1 SLC16A1 CREBZF CNKSR3 P3H1 SYVN1 ACKR3 HDAC4 PLEKHG3 EML4 FOXO3 DAXX MAF1 SERTAD3 PPP1R26 CORO6 TIMM22 SIDT2 COL4A1 NRP1 KLF13 MRPL40 GOLIM4 ZNF518B MYO18B SGSM3 USP54 ANGPTL2 SLC39A9 MAFF RIPOR3 NT5C1A PBX2 ZNF202 RYBP FAM222B WNT4 CLCN3 NTMT1 ZKSCAN1 ACVR1B ACSS2 MSRB1 PPFIBP1 SMIM12 TMEM185A FBRSL1 CRY2 RDX CAVIN4 CCDC124 EGLN3 HLX KANSL1 ITGB1BP1 SEPHS2 CDK10 UBIAD1 SLC7A8 KCTD20 TNIP2 METTL1 CBLB D2HGDH PPP2R5B SLC25A36 WDR91 WDR45B CD34 MBTPS1 SMO MED1 EPM2A POP5 PHPT1 TAF1C TMEM117 RIN3 RBM17 CLCN1 RNF122 MRPL21 KCNB1 ZDHHC14 GALNT2 ASB6 NUMA1 YARS1 FAM53B MRPL9 TMEM100 PHF13 PDE4D TTYH3 GATA2 PEDS1 FDFT1 MMP15 NFKBIB GJA4 KLF9 TASOR2 SGCA TMEM160 RAB3IL1 FITM1 DDIT3 FBXL19 ASB1 TTYH2 PAQR3 GALNT10 TSEN34 CD14 CCDC9 UBE2O TMEM184A FRMD8 CPXM2 FAM13A NPLOC4 SLC2A4 CLEC14A CSNK1G2 PIK3IP1 EFNB2 TIGAR AKAP8 TRNAU1AP DAG1 AXL RNF40 SCAF1 PPP1R3E UBE2L3 CCDC102A CDR2L NR2F1 TET2 WBP1L ZNF384 PSEN1 PPARA MAPT GPR146 KBTBD2 GIGYF2 ARMC1 ANKRD2 ZNF830 PBXIP1 BEST3 ZBTB10 PTPN1 MAFB SLC35F6 DCBLD1 SIRT7 CCDC71 RCOR3 ZFP36L2 RPUSD1 SECISBP2L WIPI2 NCSTN BAG2 GLRX5 OLFML2B KIAA2013 KHNYN ACTN4 MACF1 MRPS7 KLF4 DDX21 BRD3 THBD SMYD5 BICRAL TEPSIN NSRP1 SOX17 TMEM263 KY IGFN1 LENG8 RNF185 KCNA5 PLAU TICAM2 INO80D MMP14 FEM1C RPRD1B DDX42 ZNF524 ABCF3 PPP6R2 LAMTOR1 ATP2B3 GGCX MAP3K11 HOMER3 XPO6 SCAF4 ARHGEF11 MID1IP1 UBE2Q1 ARMC6 ECI2 RAMP1 TRIM68 C10orf71 SLC38A10 KDR FBXO42 MYLK2 ALG12 EMSY VEGFB BCL7A LITAF KLHL18 LIN52 PTPN21 NISCH WDR5 PLEKHH3 SLC75A1 NMT1 DNAJB1 PRDM4 TRIM7 SLC67A2 IRF2BPL HSPB7 MYC CRTC2 OSBP ATXN1 FUT8 DPP7 ASXL2 MPG AGO4 CLIC5 EFHD2 MAP3K3 CDKN2C TLK2 GIMAP6 SSH1 PARP3 FZR1 GNPTG ERLIN2 TMEM127 MRM1 RAB23 CHPF THAP1 EGLN2 DOLK BCDIN3D CAPN1 ACAA1 POMGNT2 TMEM9B DICER1 NR2C2 FAM171A1 ING1 ASB10 THAP11 PI4KB RPP38 WTAP ABRAXAS2 SH3PXD2A JADE1 LTBR EP300 DOHH NOP2 DEDD2 RIC1 TRNP1 UNKL EFNA1 SPPL3 MYL9 PRPF19 MYOG SYNJ2BP AVPI1 RUNX1 USP30 LIMA1 ZNF526 LCLAT1 GARRE1 SMUG1 AKAP8L RHOJ ECSIT MAP4K2 PLEKHA8 DUSP6 CSRNP1 BCAM CTSC SNTB1 ATXN7L3 ANKH GLT8D1 FASTKD5 MYOC CHERP RBPJ CD248 SLC25A29 FJX1 TTC28 CPSF7 PDZRN3 NOL9 CHMP1A KIF1C CD40 TFE3 ZNF598 NRBF2 RIT1 POLR2E PCDH12 MEX3C FAF2 MEF2D HYAL2 BCL9 MIA3 ETS2 ZBTB34 CRIM1 RAPH1 NOP14 FBXL3 ZC3H12C LRIG1 KCNQ4 ATF5 UBE3B LINGO1 PPP2R5C TBC1D9B PYGO2 C19orf25 MICAL3 RDH14 ZFP64 TBCC MPEG1 LRP10 LRRC8A MAPKAPK3 RPS6KC1 ADAMTS2 PPP1R3B CTDSPL RRAGC SHISA2 PIK3CA HPS4 VPS28 OGT PNN GEMIN5 TSKU KLF16 TRIM39 OLFML3 ARL16 SUPV3L1 G0S2 EFTUD2 LARP6 SPTB IRAK1 NTMT2 TUBG2 RNF19B TMEM143 PPIP5K1 AUTS2 SOCS5 DUSP26 CCL21 MED11 BACE1 DDX47 VPS18 RETREG1 SSH3 PCNX3 G6PC3 ANKRD9 CCDC86

Column: 12864_2017_3719_MOESM8_ESM.xlsx-LD_peak_related_genes-Unnamed_11
Caption: peaks representing approximately 5,500 ~ 6,000 expressed genes among the three breeds (Additional file **8**)  data 6. m6A peaks and related genes in among three breeds. (XLSX 2851 kb)
Genes (1212): MSL2 UQCRC1 QSER1 SLK OSBP AP5Z1 FBXO38 IRGQ ULK1 SRL RRP8 SETD2 FBL IGHMBP2 ABCC5 SYNPO2L AKAP11 GRHPR PPP2R1A VGLL2 BRD4 MAP3K10 RUSC2 RBM10 FOXO4 CIAO3 POLR1A PIP4K2B ZBTB39 PPARGC1A HEG1 RALBP1 LDB3 ANKRD11 NOP53 MVP FAM53B SUSD6 PPM1G TBX18 PREB SNX19 EXTL3 KLB EIF2AK1 PCF11 ZFP62 SPSB3 STK25 HECTD3 IGSF3 LDHD KAT8 TCAF1 CHPF2 LAMTOR1 MBD3 BOP1 ZFYVE9 IL18BP TSPYL2 CNST PEX6 SCAF8 SRRT ABHD17A SBK1 SLC38A10 SEC24A SSU72 SLC4A1AP PLEKHM1 BCL2L2 MXD4 DENND5A TUT7 SH3BP5L PDCL3 NCOA1 CIC HAGHL MEX3D PALB2 HNRNPA3 NCOA5 SIK3 MAST2 TRIP12 ENDOD1 ZNF518B DEAF1 WIZ CRTC2 KANK3 BMP6 HTRA1 TACC1 CAMLG SEC63 VIT EMILIN3 RIC8B CASZ1 JARID2 PPP4R3B CNPY3 TGOLN2 PHF2 PPP4R3A SURF4 NIPBL RCSD1 UACA VPS51 RGMA THAP7 ARHGEF40 MACO1 CD248 DAXX ARX EXTL1 CTR9 NUMA1 NR2F2 TRIM8 CLUH IFIT1 AKT2 DDOST RNPEPL1 ETFB ST6GALNAC2 AKAP8 VPS18 PPIP5K1 SASH1 SEMA4D UBR5 PTPRG MAP3K14 SETD1B SMG5 ZXDC DAB2 RBM39 CCNK KSR1 CYB5R3 MIDN PLIN4 KDM5C PHACTR2 CANX AATF NCKAP5L CNOT12 NAA30 CEP85L PTX3 TUT4 FBRSL1 IFIT5 LRP10 TCOF1 ZNF316 DUSP29 TAF3 TLNRD1 NRROS CEP68 SLC20A2 RB1CC1 MICALL2 CIZ1 DHRS4 NHERF2 TSHZ1 FHIP1B ZGPAT ADAMTS5 USP19 LRP3 AHI1 UBXN6 EGLN1 SIX2 NTMT1 TOLLIP CRAMP1 PKDCC BRD8 ZNF318 UBAP2 ZFY ANKS1A CEBPZ QRICH1 ZNF652 CDKN1B GPC1 SUOX LUC7L3 ATN1 SZRD1 ARVCF LAMTOR2 MSL1 TFPT POLR3GL AHCTF1 SIN3B MTCL2 RBMX2 ATXN7 PDZD2 TAB1 SLC16A5 BLOC1S1 CCAR2 DCAF1 KLC2 SAMD4A WDR97 RANBP2 EGFL7 CCDC9B PPP1R15B RASAL2 PSMG4 MED15 RABL6 MAVS TBC1D2B MXRA5 PRCC PRDM8 EIF2B4 RFFL TRAPPC2L PFN2 CTU1 EP300 ZNF629 LYSMD4 GIGYF2 CIAO1 TSLIG3C ZNF646 WDR20 C1orf174 NDUFV3 TBKBP1 MYH7B TNFRSF11A RIPOR1 ZNF333 PGD MPHOSPH8 EMILIN1 ACTN4 NRDE2 TUBGCP6 ARHGAP21 MAP1S NMRK2 RALY PPP1R3F CREBRF WDR13 LAMC1 GSE1 WDR33 BRD7 WHAMM TACC2 RBBP6 SCAF1 DICER1 TBC1D17 ZCCHC2 CSNK1D PPP2R5A SETBP1 THSD1 RSRC2 ACBD3 STIM1 HIVEP1 ITSN2 KIAA2013 DDX28 RWDD3 NFKBIL1 ZNF532 DENND4B LMNA SMARCA2 SDF4 CHD3 C1QTNF1 CDK12 HECA BCAR1 TRIM3 WRNIP1 ENTR1 RANBP6 RGS3 FUS PHLDB1 ARHGAP24 APC SON RALB KLF6 BLTP3A MYBBP1A ALPK2 CHAF1A C2CD3 TEFM CNOT3 DHX9 SIX4 ADNP2 RIMKLA OTUD5 SELENOO PGBD1 HNRNPUL1 POLR3E DVL1 PCYOX1 ZC3H6 AGAP1 MAP4K4 DAZAP1 JCAD SRPK1 RTP3 PANK4 CNP MYH9 ESS2 ZNF282 TPD52 ARHGAP30 GOLIM4 LZTS2 ZSWIM8 BAZ2A TPPP3 GPC3 NDUFB2 HOMER3 BAG6 ERCC6 CBFA2T3 ZNF662 RNF6 COIL SF1 ALKBH5 LUC7L LRRC66 NR2F6 PTOV1 GJC1 GARRE1 TPR FOXJ3 XPO6 ZBTB34 TRAK1 MEF2D SCN4A FBXO31 EIF4ENIF1 ARHGEF12 HYPK MITF RAVER1 APLP2 SUPT7L PSMD4 TMCC2 USP8 SNIP1 SAMD11 YIF1B TM9SF3 USP16 KAT6A KIF1B TAF15 CTNND1 FBXW5 INPPL1 RRP7A TBX2 UROD ARID5A PLAGL1 GBA2 DENND2B ZNF133 METAP2 ACKR2 LENG9 BICRAL ITIH3 CIITA ZNF202 PPIG RRP12 NUDC ARGLU1 BCL9L ZC3H11A RIPK2 SLC25A44 IQCJ-SCHIP1 PPL PDAP1 CHCHD5 CLEC3B AGPS JMJD6 MAN1A1 LEMD3 VAMP8 PAN2 HDAC5 ADCY9 TRMO STAT2 COG1 SOBP HIRIP3 PPP6R1 NOP14 PHF13 LYAR SCAP SLC1A5 GARIN5A MON1A ATXN7L2 DGKZ DHRS3 ZBTB4 ASXL1 TRMT6 MED1 RNF157 ACTR8 ARL2BP FUT4 TNK2 PHACTR4 GAB2 LRRC41 NAV1 MAP2K7 HDLBP BIRC6 FZD6 COL5A1 PRMT2IP REV1 NPEPL1 CTTNBP2NL PODXL2 RREB1 WASF2 IQCC KIAA1217 ZNF280B EIF4E2 PJA1 SCARA5 AFDN USP32 PCIF1 NID2 SLC22A23 CEBPB SART1 ELK3 TET2 PITHD1 TBCCD1 CREBBP TNXB EPAS1 KLHL20 RBM12B JADE2 IGF2R ABLIM2 USP36 HYCC1 DNAJC21 DDRGK1 NR1H3 SMARCD3 PCNX3 DUSP23 PI16 USF3 JPH1 BICRA HCFC1 CDC37 ZNF134 PPP1R9B FLOT1 ARPC1B WDR6 RILPL1 PXYLP1 FARSA CHST3 DCTPP1 KLF15 FAM110D RHOQ LYSMD1 ENAH HVCN1 RUFY1 ZNF212 ZEB1 VASH2 SMCR8 KLF7 MLLT1 ZNF609 SNAP29 GOLM1 SEC14L1 ANKHD1 COL6A3 LYSMD3 SRF CLPTM1 UCP3 DNPEP ANKRD2 NRDC NSD3 ARHGEF10L ASB10 INKA1 PHRF1 SLC22A16 KLF5 GOLGB1 SLC25A6 RFXAP KLHL9 ITSN1 THY1 YWHAQ KMT2D TAF6L GLMP KMT2E G6PD COMMD4 MTRFR SUMO3 ZCCHC3 FANCA MTCL1 NFATC1 CEP85 CDK16 INVS PIAS4 MSN ZIC1 HMOX2 HOMER2 RIPK1 DCTN1 FN3K ADGRF5 NFYC ASXL2 ANGPTL2 BACH2 TNS2 UBN2 PDE4A MAML1 MDM4 ZNF689 MYLIP AGAP3 DCHS1 KLHL21 RBM33 FOXK2 UBTD2 BNIP3 OGA ZNF12 XPC NRP1 TOMM22 MDC1 SLC16A3 FXR2 CSNK1E LIN54 TNRC18 GAB1 PTAR1 ZNF687 LONRF1 PPP1R13B ZNF787 BAHCC1 AMBRA1 ZBTB12 EIF3A PURG RBM25 TNIP1 MPHOSPH10 TRIM41 CTIF MSANTD2 IMPA2 HLF EIF3J WIPF2 TPM4 NTN4 INSR SMPDL3B PARM1 IKBKG F2RL2 LAS1L ZNF423 NSD1 HIVEP2 BRD10 ANKRD50 TOX4 SETD3 SH2D3C MECP2 LNPEP HELZ RYR1 PTGFRN AMZ1 RBFOX1 CEP170B LAMB2 SMTN ADSS1 IRAK1 EML1 CCDC137 CAMTA2 FLNC RBM15 METTL13 TNS1 ZDHHC5 TOR1B NFIB PUS1 SAFB FAM193A CCDC71L TRAF2 RAB11FIP3 ZNF48 HOXD9 LARP4B GNPAT CRTC3 SSH1 RAPGEF2 KHNYN DDX17 METRNL RASIP1 TIPARP MN1 ZCCHC24 ZNF319 TMEM203 PTPN21 ATXN2L ZNF276 ATG9A WARS1 MLLT3 CHD2 SLC29A1 ZNF655 ZBTB22 EIF2AK3 PTGES2 KCNA7 APOE DNMBP TENT5A KDM3B CACTIN C8orf33 FRY CHD9 AMOT WNK1 ZMYND8 NOTCH4 PRRC2A RIC8A SMAP1 TAOK3 DDX23 LRRK1 CAMSAP2 PPP6R2 CST6 C5orf15 THOC2 FYCO1 BAP1 MLXIP WBP11 SVEP1 PPP1R35 PLEKHM2 AMOTL1 VWA1 NBR1 HRH1 ZNF41 BTF3 TTC28 AKT1S1 ZNF503 SLC25A25 AXIN1 SGMS1 SUGP2 ARL6IP4 SUN2 TRIP11 PER1 NUDCD3 MIB2 ANKRD17 SCAMP3 PLEKHG3 FAAP100 PPIH SPR CPT2 DHX16 MRGBP EHBP1L1 PHAX PDE4C SCARF2 LAMP1 HINFP STAT5A HUWE1 KLHL29 DUSP7 ZNF445 BCL9 APP USP53 JMJD1C BCAR3 PLIN1 NT5C1A UPF2 TMEM214 SNRNP70 GPRC5B SDE2 TNC NCOA2 ARID5B SYNC SNRPD2 ZNF217 SLC8A3 ZFP30 MYO18B EWSR1 LETM1 ASB2 ZNF205 PCNX1 ADAMTS8 TTI1 RNF213 SAMD8 RASGRP3 ELK1 SYNRG RPAP1 USP54 PKD1 LENG8 PTMA CLU RASSF8 LRRC14 BOD1L1 RBM48 CLN5 NCOA6 ADGRL2 PHC1 RBM20 KDM6A REPIN1 CDH15 CCDC124 PRXL2B KIAA0513 CECR2 SAC3D1 RRAGD MICALL1 TXNDC15 HSF1 MTMR3 SVIL ELL2 CDADC1 RORA PARG OBSL1 PDCD6IP BUD13 DST TUBB2B ELF1 MTNAP1 LAMTOR4 LMCD1 ZSCAN20 NUP153 CHD7 AP4B1 ZC3H12C BRD3 SHARPIN HYOU1 GRIN3B RESF1 RIOK2 LINS1 SNTA1 RPS6KC1 KIF1C COG8 RBM6 IRX3 ZNF697 PACSIN2 AOC3 SMC1A UBALD2 RAB11FIP2 NEURL1 CHPF GALNT2 LMF2 FRMD6 SAP30BP KANSL1 SH2B1 FMOD HSPA13 DDX46 MYSM1 SDC4 PPP1R12A SETD1A VANGL1 KLHDC4 CCPG1 RICTOR SPOUT1 ZZZ3 SCARA3 TRIB1 NR1D2 EEF2K TASOR2 CALD1 FNTB HPS6 NEK9 SUPT5H NFKBIB NISCH KDM2A COL6A1 PATZ1 NDUFB8 URB2 ZNF79 KLF11 MAPK1IP1L NOS1 CASC3 DHX32 RPRD2 ZKSCAN1 AKAP8L RAB3GAP1 NDUFA10 AR TAOK2 WDR25 E2F4 HPS4 MOB3C ELOA ANAPC11 LSG1 CALCOCO1 KIAA0232 ZCCHC14 PDP2 NCK2 LAD1 SP1 FLOT2 ANP32B CDK13 GDI1 OLFML3 KMT2B NUFIP2 ARID4B MTERF4 EIF4G1 EMILIN2 ZNF516 DDX59 FAT1 CHMP1A CHD8 REXO4 TTF1 ZNF608 C19orf47 TTBK2 BLTP2 PIGO WAC ZSCAN12 HNRNPM ZNF436 COA7 PALMD MON1B EMSY PRMT9 SRPK2 HR SH3BP5 DDX54 LENG1 ARHGAP32 ANKRD24 ISG20L2 WDR55 GZF1 TFEB AFF4 SBF1 DCUN1D2 DAB2IP HDAC3 ARHGAP23 ITPRIP AFTPH ATF7IP FOXK1 TANK PRR22 ENSA EIPR1 GAREM1 ZBTB17 ZMYM2 KIF5B N4BP2L2 UBTD1 UBFD1 AKAP12 ART1 ARID1B ACIN1 MED8 FIBP GTF3C4 SETDB1 CORO6 VASN ADPRHL1 ARID1A TJP2 ANKLE2 CNNM3 PRKCSH SLC25A28 PECAM1 MYO10 PCDH1 ZNF384 FUT1 BSDC1 HOXD8 FAM193B CNKSR1 RFX7 DOT1L TRAF3IP2 LAMB1 DCTN4 TMEM129 ECSIT ZBTB21 ZFTRAF1 SMTNL2 LRRC20 ZNFX1 BAG5 ZNF511 ZNF438 HDAC2 POLR2M WNK4 WASHC1 GPATCH3 ST6GALNAC6 LRG1 TP53BP2 RING1 FBXL5 ASB1 ELK4 CPSF1 ZEB2 EIF5B MAPK8IP3 CLIP2 BCCIP RBM23 KIAA0408 KCNJ4 NCK1 CARNS1 IQSEC1 BAZ1B SNX21 B3GALT4 MICAL3 NMRAL1 NACC1 MTRR VWF KLHL30 LY6G5C PPRC1 FTSJ3 VGLL3 WAPL TDRD7 NUP98 RAPGEF1 BACH1 B3GAT3 YTHDF2 MED13 AHNAK BLZF1 PARD6G DMPK TERF2 NARF UBE2O SLC60A2 ZNF784 POGK AIMP2 USP34 ZC3H13 DIS3L MIA3 AEBP1 ATG16L1 WIPI2 DHX30 OLFML2B PEAK1 LAPTM4B HS6ST1 TMED9 RNF19B SAFB2 TBC1D16 CANT1 KIF13B PSMC1 FAM50A SPRED2 CCDC9 UBQLN1 RTF1 GTF2F1 PPP5C SPTB CSRP3 TACC3 ADAR ZIC3 CDC42BPB SYNM GNG11 GYS1 THRA IRF3 CNTFR MACROH2A1 ZNF622 MACF1 ZNF862 TAPBP GMPR2 EDF1 KDM4B RBM42 TMEM52 ANKRD10 RBM24 LYSMD2 RBAK LRFN3 LARP1 NXF1 TUBB4B ZBTB1 MYPOP MYLK2 RBM14 NPTN USPL1 ANKRD40 SMAD1 HNRNPA0 FHOD3 EAF1 FLAD1 TAF5L APBB2 RUNX1 SNUPN ZNF7 CENPV NCOR1 EPC1 KAT6B COL8A1 BAG3 ITPKC CSTF2T GEMIN5 CCDC127 ZNF598 RDX MID2 CCDC88C WTAP MAPT CAMSAP1 GGA1 DVL3 LANCL2 CHLSN PHF12 CNOT4 HJV ULK2 TMEM131 CIPC ATPAF2 MKRN1 TARBP1 PRRC2C PPP1R12B NFE2L3
